Paper: PMC6498478
Gene lists read by software from the paper's tables and supplementary files (Rummagene). Names were converted to human gene symbols, whatever the organism studied; row order is not kept.

Column: 12885_2019_Article_5575.nxml--Antigen
Caption: mitochondrial gene products identified by biopanning a BC cDNA library with BC sera (Table **2**)  Nuclear DNA-encoded gene products recognized by the immune system as autoantigensCOA4COX7A2GAPDHGSTP1HAGHHIGD1AMAPK3MFFTIMM8PHB2PKMDBI-rel proteinPRAX-1Src/SGEFPKC substrateMT-RNRHumanin
Genes (11): PKM, COA4, MAPK3, PHB2, HAGH, GAPDH, COX7A2, MFF, HIGD1A, TSPOAP1, GSTP1
